Paper: PMC12286591
Gene lists read by software from the paper's tables and supplementary files (Rummagene). Names were converted to human gene symbols, whatever the organism studied; row order is not kept.

Column: v1.xml-Table_1-Gene
Genes (99): A2M, ACSL1, ADAM28, ADAMTS17, ADARB1, ADK, ANXA5, APOE, ASAH1, B2M, CADM1, CALM1, CD52, CD83, CD9, CEBPA, CHSY3, CPED1, CPM, CSGALNACT1, CST7, CTSB, CTSL, CTTNBP2, CXCL16, CYTH3, DBI, DENND4C, DHRS9, DPYD, DRAP1, DSCAM, DTNA, ELMO1, EPB41L3, FABP5, FAM13A, FLT1, FMNL2, FRMD4B, FTH1, FTL, GAS7, GPNMB, GSN, GUSB, HDAC9, HIF1A, HTRA1, IL6ST, ITGAX, ITPR2, LGALS3, LGALS9, LIPA, LPL, MAF, MAFB, MITF, MSR1, MT2A, MTSS1, NAMPT, NCK2, NPL, PADI2, PDE3B, PICALM, PPARG, PRDX1, PREX1, RALGAPA2, RAMP1, RASGEF1B, RASGEF1C, RGCC, S100A4, SCIN, SDCBP, SDK1, SERPINB9, SLC1A3, SLC3A2, SLC9A9, SPP1, SRGAP1, SRGAP2, SRGAP2B, SSBP2, ST6GALNAC3, TALDO1, TANC2, TBXAS1, TIMP2, TLN2, TMEM163, TYMP, WIPF3, XYLT1

Column: v1.xml-Table_2-Gene
Genes (27): ABCA1, ADAM28, ADK, APOE, ATP6AP2, CADM1, CREG1, CYSTM1, FAM13A, GYPC, HDAC9, HSD17B14, HTRA1, ITM2B, LIPA, LPL, MAF, MITF, NCK2, NPL, OLR1, PSAP, RALGAPA2, SCARB2, SCIN, SLC38A6, TPP1
